Paper: PMC4306483
Source: Rummagene, which extracts columns of genes from supplementary tables. Genes are given as human symbols even where the study used another organism, and not in the table's order.

Column: pone.0117010.s001.xlsx-Sheet1-Unnamed_9
Caption: FusionMap and FusionFinder identified 609 and 85 potential fusion transcripts, respectively (**S1**)  Fusion transcripts detected using FusionMap.(XLSX)  Click here for additional data file
Genes (483): TAS2R20, JUN, PAGR1, ARHGAP1, SELENBP1, KRTCAP2, TEF, ZNF343, CIAO3, ARHGEF19, PTPMT1, GALNT8, SORBS1, KIRREL1, OCLN, CDIPT, DES, ATN1, PECAM1, HCFC1R1, GALT, DCAF11, HSPG2, GALNT18, PFKL, RSPH9, CYP20A1, PSME3IP1, COX16, COX20, ZNF750, COPS9, CSF3R, AHDC1, C12orf57, PAMR1, EIF4EBP2, NBL1, NPRL3, PAM16, FBXL16, DHRS3, HNRNPL, LSP1, ELOVL1, LYZ, NR4A1, PTBP1, PLOD1, GAL3ST1, SPACA6, HSPA2, ZNF652, ALDOA, AEBP1, LMF1, RNF220, ACTG1, BRMS1, LCAT, ARHGEF11, CASD1, B3GNT4, TMEM272, SLC39A13, OLFML1, PPP2R1A, GNL2, PKD1, SPINT2, BLTP2, MYO18A, FUCA1, RABGGTA, CD44, ENO1, INPP5B, TAGLN2, NDUFB1, GNB1L, HSPB6, CD151, STIP1, WFIKKN2, RIMKLA, ERCC1, AURKA, NUMA1, CLPP, CALML4, PTAFR, MKRN2, TNFRSF1A, GALNT16, MBD3, UQCRH, HSPB1, PFN1, ATP5ME, PIGZ, CDH24, MOB3A, ISG20L2, RBMXL1, EEF1G, CBX5, TARBP2, YARS2, PPP6R3, PPP1R12C, EIF3L, PSAP, PPID, HDGF, CCN1, VASP, CAPN2, PAFAH1B2, FTCD, SIAH2, KIF21A, TPM1, DPYSL3, EPHB2, WSB1, PABPN1, CSRP1, PMVK, PDLIM2, MICALL1, PPP1R12B, UBFD1, NOTCH3, LTK, JAG2, TBX2, TMT1A, SLC6A9, CCDC85B, WDR81, SURF6, SDHAF2, LRRC70, MRE11, SNX27, CXCL16, BAZ2A, RHOF, ASCC2, PLD3, SPATA22, EIF4H, THRA, OTUB1, LTBP4, RDX, ACTN1, TUBA1A, SEMA6C, PLIN4, MAPK8IP2, PSPC1, GAPDH, TUBA1C, NXPH4, PSMD2, TOR3A, PRPF3, DNAJC5, ZFP41, CNIH1, FLNB, COL3A1, NSUN7, PEX16, MAFF, TMCO4, SERPINH1, PLEKHG2, TLE5, GRTP1, MYL6, CDC42BPB, BTN2A2, CREB3L1, ARHGDIG, FOXK1, LARP1, PNMA8A, IRF2BP2, PRR13, RAB4B, PAF1, MMP14, TSC2, NAA40, RNF139, GET1, ACTA2, CIRBP, THEM4, BRICD5, WT1, MDM4, APBB1, RCN3, NPDC1, EFCAB14, FAM89B, SOCS1, CERS5, CDIP1, RERE, BTF3, CDK5RAP3, SANBR, TAF15, DDX6, IRF3, B3GNT9, CIAO2B, BACE1, GSK3A, UQCC4, GATD1, AP3B2, EFTUD2, HSPA8, ZNF384, ARHGEF25, HACL2, RNF207, NME4, DUSP5, SMARCC2, S100A2, HES1, PALMD, BAIAP2, EEF1A1, GABARAP, POM121, RASA4, CAVIN1, NDUFA3, IDH3B, PHYHD1, RPP30, IPO8, UTP18, ZYX, UBQLN4, TCP10L, TMEM141, CFL1, ILK, ATF5, PRX, SCARF2, UBXN6, GPI, TBC1D2B, CTSA, ZC3H4, TMOD4, GSTP1, IGFBP4, NRXN2, RNPS1, NT5C, SZRD1, GALNT2, WASHC3, DHRS12, TCIRG1, COL6A3, SCOC, SERPINF1, OLFML3, LRP5, THPO, MAPK1IP1L, SRRM2, CCN2, ADAMTS8, IFITM3, MLLT6, FPGT, SORD, MED25, RPS6KA4, RNF217, EIF2S3, RCN1, PSMD7, NDUFS5, COL1A1, NUMBL, PKM, VPS45, ARPC3, CEP170B, INTS3, FLCN, PEX12, DYNLL1, WEE1, TRNP1, IL17D, UQCRQ, KCNMB1, TPRN, SDCBP2, LSM14A, NAP1L4, PEX14, DNHD1, CLK2, LGALS3BP, CITED2, KCNK7, TBCD, COL4A2, PEDS1, CPM, GNG5, AIP, PPT2, ACTG2, LEPROT, PABPC1, STEAP3, ZFP36L2, MED17, TCTN2, EEF2, INKA2, H6PD, PDLIM7, HSF4, ETFB, FBXL19, MT2A, C1orf35, EPHX1, HIF3A, STX12, NBPF9, SIDT2, IL12A, B3GAT3, LRRFIP1, AOPEP, EMC3, MYL9, HINT1, EMP1, HSPA9, CADM1, COQ3, MMP19, MITD1, PER1, FLNC, CSNK1D, ACTN4, OSBPL5, TAGLN, POLD4, MOB1B, MAZ, GRB2, CLSTN1, TFDP2, TFDP1, HAUS3, SHISA5, TMEM258, RAB5C, QSOX1, KCTD14, BTBD19, OAZ2, NHERF2, TBC1D10B, SNF8, UBA7, PEMT, MIDEAS, BET1L, LAPTM4A, UBTF, KSR1, NR2F2, NFIX, PILRB, PCSK7, PEX26, ANAPC7, ADIRF, ARCN1, ZNF18, PIP5KL1, COL4A1, WDR26, UBE2N, BSCL2, WDR1, GRIN3B, CS, SELENON, MYH11, TXLNA, ATP6V0A1, MXRA8, D2HGDH, HNRNPU, SMIM12, GNB1, ZCCHC24, SGPL1, CLN3, SMARCA4, COL6A2, CLASP1, RAMP1, ARPP19, LEFTY1, ANKRD27, MAP7D1, ACTB, ENOSF1, SKP1, TRIM8, STX16, GOSR1, ATP1A1, TFAP4, TMEM44, PTMS, CCND1, ADSL, ARL2, ACADVL, MEIS1, LRRN2, MEGF6, ADRA2B, PFDN5, TUBB, SAMD4A, PTRHD1, NOP53, TSPAN6, TCF25, EVA1B, MYO1C, KDELR2, PLEKHA6, TNFAIP2, TGM1, PPP1R9B, SYT15, SMG5, MTHFS, SRRM1, ERBB2, VAX2, FTO, STX5, AURKAIP1, TCF4, TRDMT1, CRTAP, RNF123, SHANK3, CTTN, GTF2F2, TCF7L1, ADCK2, ACIN1, OXLD1, SGSM3

Column: pone.0117010.s001.xlsx-Sheet1-Unnamed_13
Caption: FusionMap and FusionFinder identified 609 and 85 potential fusion transcripts, respectively (**S1**)  Fusion transcripts detected using FusionMap.(XLSX)  Click here for additional data file
Genes (475): DCTN1, LEAP2, ZNF445, PLEKHO1, KIAA1549, MAF1, HMGB3, VPS72, PHKB, RPRD2, RBPMS, LEMD2, SPARC, URI1, CCAR2, C8orf58, UQCRB, YEATS2, HNRNPL, PPP5C, SULT1C2, FKBP1A, SLC39A1, GNAI2, COQ8B, MXRA7, THADA, CRTAP, COL15A1, SYTL4, BRSK1, FGFR1, TMEM203, COL1A2, ZNHIT1, GAPDH, CEBPZ, CMTM6, NDUFB9, PTPA, CKB, CDC42, HSP90B1, C8orf76, S100A16, NRBP1, PDLIM4, PCBP2, MEA1, SLC25A22, ING5, IPO11, GPR35, PDGFC, ATP6V1F, P4HTM, MTLN, LGALS9, PTMS, PTK2, PIK3R1, TCEAL3, ACOX2, CCDC154, SLC29A1, BANF1, NOP53, PFN1, RTL10, SNRPA, NDUFA3, INMT, PTPRN2, MPG, WHAMM, SLC66A1, MVD, CALCRL, STX10, NCS1, CYP27A1, HNRNPUL2, LMO3, ATP7B, PODXL2, TRPV3, SSC5D, EPM2AIP1, CTBS, NDUFC2, ATRAID, CNN1, HOXD9, MYH9, TRPM4, SREBF1, STUB1, TCEAL4, AZU1, ERGIC3, CASKIN1, KCNA6, TNNT3, DLGAP4, PHTF2, TNS1, CLN6, EIF3D, HSPB1, CAPN12, AGFG2, KCNMB1, ARAF, STK25, PNISR, ARHGDIA, STRA6, SMURF2, KCNK6, MAP3K11, PSMD7, MAP7D3, SEMA6A, ARHGEF39, FBXO31, SAXO4, TLE2, RAB3D, EGFL7, TIMP1, TCF7L1, MTG2, SAE1, NOL3, NUCLEOLIN, ABHD16A, JUND, MYO15A, MED8, ATP6V1B1, ATP9A, SLC24A1, PPP2R1A, MAML2, KEAP1, CHPF, ACTG2, ELAVL3, AKT1S1, OGFOD2, ATP5F1E, COL3A1, SERPING1, GATB, TRMT2A, IP6K1, SPHK2, GSN, NUB1, CALM2, RTF2, DEFB124, MRGPRF, BACE2, TTYH3, AMD1, MVP, CABIN1, SLC25A37, EPHB4, HNRNPH1, EGLN2, DND1, XRCC3, LTBP1, NXT1, BTBD9, HSPA12A, EEF1D, ARF5, IWS1, IPO5, VSIG1, ATP11C, MGAT1, DDX27, REEP2, OGDH, ZFTRAF1, PPID, NDUFS7, RCN3, CERS5, FN1, RP9, H1-10, SH3BP2, CDK9, DEXI, C5AR1, CLU, LY6E, PAGR1, CD68, GPR146, NTNG2, ASNS, NAIP, CNOT8, HLA-A, SEMA6B, RFTN2, RAB40C, ZMYM5, NUP43, FADS1, UBN1, PPARG, DHRS1, CFAP44, SH3BGR, AOPEP, EIF2AK1, TCF3, SUMF2, POLR2F, KIFC2, SMARCE1, GTPBP10, COX5B, COX6C, HSPA8, AP3D1, HNRNPC, CNPY2, CTSD, CFAP298, SGSM3, PFKL, CASP10, MSRB2, LAMA5, PLAG1, RBBP7, ZYX, CHMP1B, NELFA, NLRP12, CALR, TPM4, ACR, ARL16, PM20D2, NTMT1, PER2, IER3, INTS8, COL6A2, PPP2R5D, LTBP2, MED22, VMA12, TPD52L1, HMGN3, DAPK3, SS18, SYNJ2BP, IFITM3, HM13, COL11A2, GLRX5, ARID5A, ECH1, MRM2, ZHX1, ABCA2, DEMA1, PHAF1, NME4, LGALS1, BANP, OFD1, OBSL1, CLDND2, NIFK, TUBA8, TPM2, PEX13, CNTROB, DDAH2, EFNB1, BGN, PES1, SNRNP70, POLR2A, RBPMS2, LSG1, ITM2B, WDR13, NDUFB2, GNB2, AAAS, CISD3, ST3GAL2, DNPH1, TPT1, SLC35B2, STRN4, BRD1, DGCR2, MAPT, DMWD, NFAM1, CIRBP, APOO, SGCE, PRKRIP1, DES, TPRKB, TMEM9, FZD3, INPP5E, RAMP1, PILRB, RACK1, KREMEN1, SPATC1L, MMP14, GLI4, TEAD3, PSMD2, CCDC183, TRANK1, GTF3C2, PCOLCE, WRNIP1, ELOB, NCK2, ZNF721, PNMA2, INTS10, LSM14A, ALDH16A1, DDX5, SPPL2B, EIF1, COL18A1, NFIX, TAGLN, EPHB3, STK11, CCHCR1, CD74, REXO2, PLOD3, ADIPOQ, ESYT1, CST3, LEP, THBS2, SLC25A32, MAOB, FAM120AOS, CFL1, IL17RE, TSPAN9, KLHL22, PDXK, BSG, SP4, SPON2, HNRNPDL, POLR2J2, TLN1, ATXN7L3, PNPLA7, CHSY3, PGAM1, OPA3, SMTN, COL27A1, PLVAP, TSTD2, CHD3, AIMP1, TMEM33, COL6A1, ADCY3, PRDX2, TIMP3, NAP1L1, IGFBP2, PDE6A, GPC1, UBXN1, PTOV1, MYL9, ZFYVE28, IFT22, ADISSP, ADD1, UBA1, CD99, ADAMTSL1, XIAP, ZNF385A, PIP5K1C, WFIKKN2, TBC1D7, TIMM29, RBM4, ZBTB46, MAT2A, DCAF11, SPSB3, CYB5R3, IL11RA, AQP1, FKBP8, CCN2, ARL4A, SETD5, PILRA, PAXX, FBXL6, COL1A1, DPM2, TRIR, ENKD1, CPE, ZSCAN18, TLE5, TBCCD1, FLNA, ZSWIM7, SERPINF1, HLA-E, ST6GALNAC2, UBB, NUGGC, TBC1D17, HTRA3, CCNQ, PDLIM7, ACTB, IGFBP4, EGFL8, DBN1, COX8A, LRRC4B, IL3RA, TSPYL2, DCK, RBMX, MRC2, CORO7, KLHDC4, DAAM2, PCGF2, TPI1, SLC39A7, BTNL9, SLC16A3, FIS1, ZNF566, EEF1A1, C19orf33, RPS6KB2, HNRNPA2B1, CLCF1, SLC49A3, SQSTM1, DYNC1I2, RDX, LSM7
